Paper: PMC9940387
Gene lists read by software from the paper's tables and supplementary files (Rummagene). Names were converted to human gene symbols, whatever the organism studied; row order is not kept.

Column: 12967_2023_3985_MOESM1_ESM.docx-0-Gene
Caption: including MNNG/HOS and U-2 OS cell lines. We identified a total of 2290 and **1**  Additional file 1: Table S1. The sequences of primers used in this study
Genes (41): ALDOC, HK2, CDK4, PKM, ALDOA, TUBA4A, PCNA, GPI, PFKL, CS, SLC2A4, GAPDH, MMP9, DLD, IDH1, HK1, OGDH, PGAM1, SDHA, TPI1, PDHB, LDHB, ALDOB, PFKM, MDH2, ACO1, PDHA1, IDH3A, SUCLG1, MYC, DLAT, PFKP, ENO1, MMP2, SLC2A1, ACO2, LDHA, FH, PGK1, SDHB, IDH2
